Source: Rummagene, which extracts columns of genes from supplementary tables. Genes are given as human symbols even where the study used another organism, and not in the table's order.

Genes (31): DNMT3A DNMT3B KRABD1 L1TD1 SSX1 SSX3 ZFP37 ZNF132 ZNF214 ZNF229 ZNF233 ZNF264 ZNF285 ZNF300 ZNF320 ZNF334 ZNF430 ZNF433 ZNF525 ZNF528 ZNF560 ZNF586 ZNF667 ZNF677 ZNF714 ZNF785 ZNF829 ZNF85 ZNF879 ZNF880 ZNF93
Column: elife-96850-fig1-figsupp1-data1.xlsx-1S1A-Unnamed_9

Genes (847): AASS ABCB10 ABHD12B ABHD16A ABHD5 ABI2 ABRAXAS1 ACTN3 ACVR1C ADAMTS19 ADAT3 AFG1L AGO3 AGTPBP1 AIMP2 AJM1 AKAP5 AKAP9 ALCAM AMMECR1 AMN1 ANAPC16 ANGPTL6 ANKIB1 ANKRD12 ANKRD26 ANKRD36B ANKRD36C ANO2 ANTXR1 AP1AR AP4S1 API5 APPL1 AR ARFGEF1 ARHGAP21 ARHGAP5 ARHGEF37 ARL6IP5 ARMC1 ARMC2 ASAP1 ASH1L ASPM ATG10 ATG12 ATG9A ATOH1 ATP6V1E2 ATRX AZI2 B4GALT6 BANK1 BCAT1 BCCIP BCL2 BDP1 BEND6 BLOC1S2 BLOC1S6 BLTP3B BMF BMP2K BOD1L1 BOLA3 BRAP BRCC3 BRD7 BRF2 BRINP1 BRWD3 BTF3 BTF3L4 BUD31 BZW1 C10orf143 C11orf98 C16orf86 C17orf58 C19orf44 C1orf74 C2orf15 C2orf92 C5 C5orf24 C8orf88 C9orf85 CAB39L CABP4 CACNB4 CACNG8 CADM2 CALCRL CAMK1 CASP8AP2 CAV2 CCAR1 CCDC122 CCDC138 CCDC14 CCDC150 CCDC160 CCDC18 CCDC181 CCDC186 CCDC25 CCDC34 CCDC43 CCDC59 CCDC68 CCDC88A CCDC90B CCDC91 CCL2 CCND1 CCNG1 CCNI CD164L2 CD247 CD55 CDC42BPA CDH7 CDK6 CDNF CEBPZOS CENPE CENPH CENPN CENPQ CENPU CEP290 CEP57 CEP63 CEP68 CEP70 CEP76 CEP78 CEP83 CEP95 CFAP210 CFAP298-TCP10L CFAP36 CFAP97 CHCHD3 CHD1L CHML CHMP1B CILK1 CKAP2 CLBA1 CLDN10 CLIC2 CLTRN CMBL CMTM6 CNIH1 CNPY1 CNTLN CNTRL COA8 COBLL1 COMMD8 COPS2 COPS4 COQ8A CPED1 CPHXL2 CRACDL CRBN CREG1 CRYGS CSDE1 CSNK1A1 CSNK1G3 CSPP1 CUL4B CUL5 CWC27 CXCL14 CXXC4 CYB5R4 CYP26A1 CYP27C1 CYP39A1 CYP46A1 DBF4 DBT DCP2 DCUN1D1 DDIAS DDX21 DDX50 DEK DENND10 DEUP1 DFFA DLG2 DNAH11 DNAH14 DNAJB14 DNAJC1 DNAJC15 DNAJC2 DNAJC21 DNAJC4 DNAJC7 DNM1L DOK5 DPP8 DPPA3 DSG3 DST DSTN DTWD1 DZIP1 EBAG9 EDNRB EEA1 EEF1A1 EEF1B2 EFCAB6 EGFL6 EGLN1 EGLN2 EID1 EID3 EIF1AX EIF2A EIF3H EIF3L EIF4B EIF5A2 ELMO1 ELMOD1 ELOVL6 EMB EMC4 ENDOG EPRS1 ERBIN ERCC5 ERGIC2 ESCO1 ETAA1 ETFRF1 ETV2 EXOC5 FAAP24 FAIM FAM120AOS FAM133B FAM151B FAM161A FAM184A FAM204A FAM227B FAM228B FAM91A1 FAM9A FANCL FAS FBLN7 FEM1B FKBP11 FKBP2 FLT3 FMO4 FOXI3 FOXN2 FRG2C GABPB2 GALNT1 GALNTL5 GAPDH GARIN1B GAS2 GATAD1 GCC2 GCFC2 GDE1 GDF11 GINM1 GLIPR1L2 GLMN GLTPD2 GNAQ GNG10 GNG12 GNGT1 GNMT GNPTAB GOLGA4 GOLGA7 GORAB GPR155 GPR173 GPRIN3 GPX8 GRIA4 GRM8 GSC2 GTF2F2 GTF2H1 GTF2H2C GTF3A GUCA1A H2AC14 H3-3A H3C6 H4C3 HAUS6 HCFC2 HCN2 HCRT HDGFL3 HDHD2 HECTD2 HINT3 HLA-F HMGA2 HMGB1 HMSD HRH2 HS2ST1 HSD17B12 HTR7 ICE1 ICE2 IFIH1 IFIT3 IFT57 IKBKG IL23A IMMP1L INO80D INTS12 INTS13 IPO5 IPO7 IQCH IQUB ITGB3BP ITLN2 JAKMIP2 JAZF1 KANTR KCNIP2 KCNK12 KCNK15 KCNK6 KCTD20 KCTD6 KDELR3 KHDRBS2 KIAA1143 KIAA1191 KIF15 KIF18A KIF23 KIF2A KIF5B KIF6 KLF1 KLHL5 KPNA3 KRR1 KTN1 L1TD1 LBX2 LCLAT1 LDB2 LGALSL LGR5 LIAS LOC122539214 LPAR2 LPGAT1 LRRC58 LRRC63 LRRCC1 LRRFIP2 LSM1 LSM14A LTC4S LYRM2 LYRM7 LZIC MAGEB6 MAK MAK16 MAN1A2 MAP3K13 MAP3K2 MAP3K20 MAP9 MAPDA MATR3 MCTP1 MED21 MEGF9 MEI4 MET METTL15 MFF MFSD6 MGAT4C MIER3 MIMS2 MINDY2 MIS12 MLX MMS22L MND1 MNS1 MOCOS MORN4 MPHOSPH9 MRI1 MRPL19 MRPL45 MRPS22 MTFP1 MTFR1 MTIF2 MTIF3 MTRFR MXI1 MYOF MZT1 NAA35 NAALAD2 NAALADL2 NAP1L1 NBN NDUFA5 NDUFAF2 NEK1 NEK10 NEMF NFATC3 NHEJ1 NHP2 NIPAL2 NIPSNAP1 NKAIN3 NKAP NKAPD1 NKTR NLGN3 NOL8 NOP2 NPM1 NSA2 NSRP1 NUDT19 NUP58 NWD2 ODF2L OFD1 OGFRL1 OLA1 ONECUT1 ONECUT2 OR8A1 OST4 PABPC1 PAGE4 PALLD PALMD PASD1 PAWR PAX9 PCBP1 PCDHB11 PCDHGA5 PCLAF PCM1 PCNP PCYOX1 PDCD5 PDGFRL PDHX PDK4 PDZD8 PELI2 PEX5L PFDN4 PHACTR2 PHAX PHF3 PHYHD1 PIBF1 PIGB PKD2L2 PLA2G12A PLA2G6 PLA2G7 PLCB1 PLD4 PLEK2 PLPPR4 PMEL POGLUT3 POLR3G POU6F2 PPP2R3C PPP2R5C PRAMEF2 PRIM1 PRKG1 PRLR PRPF38A PRR11 PRRG1 PRTN3 PRXL2A PTGER2 PTGER3 PTMA PTN PTPN6 PYGM R3HDM1 RAB3B RAC2 RAD50 RALGPS1 RANBP2 RAPH1 RB1CC1 RBIS RBM3 RBM41 RBMS1 RBMS3 RBMX2 RDX RELL2 RESF1 REV3L RFC1 RFK RFPL2 RGS17 RGS7BP RHOQ RINL RMND1 RMP64 RNASEH2B RNF141 RNF170 RNF180 ROCK1 ROPN1L RPAP2 RPE RPF2 RPL10A RPL12 RPL13A RPL14 RPL17 RPL19 RPL29 RPL32 RPL34 RPL39 RPL4 RPL5 RPL6 RPL7 RPL7A RPS10-NUDT3 RPS15A RPS17 RPS23 RPS24 RPS25 RPS3A RPS5 RPS6 RPS8 RSL1D1 RSL24D1 RTN3 RUBCNL RWDD1 RWDD3 RWDD4 RYK S100A6 SALL3 SBK1 SCG3 SCLT1 SCNN1A SCNN1D SDAD1 SEC62 SECISBP2 SEMA3E SEPTIN10 SERHL2 SERP1 SESTD1 SGO2 SGSM1 SGTB SH3BGRL SH3BGRL2 SH3GL2 SHC4 SIAE SIMC1 SIX3 SKAP1 SKAP2 SKIC3 SKP2 SLAIN2 SLC17A5 SLC22A31 SLC25A18 SLC25A27 SLC30A5 SLC35A3 SLC35G1 SLC38A1 SLC7A11 SLC9B2 SLCO1B1 SLCO4C1 SLF1 SLF2 SMAP1 SMC4 SMC6 SMCR8 SMIM10 SMIM10L2B SMIM15 SMIM30 SNAP25 SNAP29 SNAPC3 SNTG2 SNX10 SNX13 SNX24 SOS1 SPART SPAST SPATS2 SPCS3 SPEF1 SPHK2 SPOCK3 SPRTN SREK1IP1 SRGAP2C SRP72 SRSF8 SSB SSU72L2 SSX3 ST8SIA1 STAG2 STAT4 STOX1 STS STXBP5L SUCO SULF1 SUN3 SUPT3H SYAP1 SYCP2 SYNJ2BP SYT1 SYTL2 TAF11L11 TAF11L12 TAF1B TAF1D TAF5 TAFA2 TANK TAPBP TAX1BP1 TBCA TBXT TCAF1 TCAIM TCEA1 TCEAL7 TCTN1 TET1 TEX15 TEX9 TFIP11 TGFA TGOLN2 THEM4 THUMPD1 TIGAR TIMM9 TIPE3 TLCD2 TLCD4 TMED5 TMEM106B TMEM123 TMEM126B TMEM140 TMEM167A TMEM184C TMEM192 TMEM200C TMEM255A TMEM97 TPR TPRX1 TPST2 TPT1 TPTE TPTEP2-CSNK1E TRABD2A TRDN TRHDE TRIM4 TRIM46 TRIM51 TRIM52 TRIM71 TRIML2 TRIP11 TRIQK TTC3 TTLL6 TTPA TUBB3 TUT4 TVP23B TWF1 TXNL4B TYW3 UACA UBE2D1 UBE2R2 UBXN2A UFM1 ULBP1 ULBP3 UNC13D UPF3A UQCRB USF3 USO1 USP12 USP16 USP37 USP44 USP6 USP8 UTP23 UTRN VAMP4 VASH2 VEPH1 VKORC1L1 VPS13A VPS26C VPS37A VSTM4 VWA8 WDR72 WNK4 XAGE5 XCL1 XIAP XPNPEP3 XRCC2 XTBD1 YBX3 YES1 YIPF4 YIPF5 ZC3H15 ZC3H6 ZC3H8 ZCCHC7 ZCRB1 ZDHHC21 ZFAND1 ZFAND4 ZFR ZFYVE9 ZMAT4 ZNF100 ZNF124 ZNF138 ZNF140 ZNF181 ZNF208 ZNF260 ZNF267 ZNF277 ZNF33A ZNF33B ZNF37A ZNF382 ZNF385D ZNF415 ZNF426 ZNF431 ZNF479 ZNF480 ZNF488 ZNF510 ZNF540 ZNF569 ZNF57 ZNF570 ZNF605 ZNF614 ZNF615 ZNF638 ZNF66 ZNF660 ZNF674 ZNF675 ZNF695 ZNF716 ZNF723 ZNF74 ZNF761 ZNF829 ZNF83 ZNF841 ZNF860 ZNF883 ZNF91 ZNF93 ZSCAN4 ZZZ3
Column: elife-96850-fig2-figsupp1-data1.xlsx-2S1A-Unnamed_2

Genes (859): AASS ABCB10 ABHD12B ABHD16A ABHD5 ABI2 ABRAXAS1 ACTN3 ACVR1C ADAMTS19 ADAT3 AFG1L AGO3 AGTPBP1 AIMP2 AJM1 AKAP5 AKAP9 ALCAM AMMECR1 AMN1 ANAPC16 ANGPTL6 ANKIB1 ANKRD12 ANKRD26 ANKRD36B ANKRD36C ANO2 ANTXR1 AP1AR AP4S1 API5 APPL1 AR ARFGEF1 ARHGAP21 ARHGAP5 ARHGEF37 ARL6IP5 ARMC1 ARMC2 ASAP1 ASH1L ASPM ATG10 ATG12 ATG9A ATOH1 ATP6V1E2 ATRX AZI2 B4GALT6 BANK1 BCAT1 BCCIP BCL2 BDP1 BEND6 BLOC1S2 BLOC1S6 BLTP3B BMF BMP2K BOD1L1 BOLA3 BRAP BRCC3 BRD7 BRF2 BRINP1 BRWD3 BTF3 BTF3L4 BUD31 BZW1 C10orf143 C11orf98 C16orf86 C17orf58 C19orf44 C1orf74 C2orf15 C2orf92 C5 C5orf24 C8orf88 C9orf85 CAB39L CABP4 CACNB4 CACNG8 CADM2 CALCRL CAMK1 CASP8AP2 CAV2 CCAR1 CCDC122 CCDC138 CCDC14 CCDC150 CCDC160 CCDC18 CCDC181 CCDC186 CCDC25 CCDC34 CCDC43 CCDC59 CCDC68 CCDC88A CCDC90B CCDC91 CCL2 CCND1 CCNG1 CCNI CD164L2 CD247 CD55 CDC42BPA CDH7 CDK6 CDNF CEBPZOS CENPE CENPH CENPN CENPQ CENPU CEP290 CEP57 CEP63 CEP68 CEP70 CEP76 CEP78 CEP83 CEP95 CFAP210 CFAP298-TCP10L CFAP36 CFAP97 CHCHD3 CHD1L CHML CHMP1B CILK1 CKAP2 CLBA1 CLDN10 CLIC2 CLTRN CMBL CMTM6 CNIH1 CNPY1 CNTLN CNTRL COA8 COBLL1 COMMD8 COPS2 COPS4 COQ8A CPED1 CRACDL CRBN CREG1 CRYGS CSDE1 CSNK1A1 CSNK1G3 CSPP1 CUL4B CUL5 CWC27 CXCL14 CXXC4 CYB5R4 CYP26A1 CYP27C1 CYP39A1 CYP46A1 DBF4 DBT DCP2 DCUN1D1 DDIAS DDX21 DDX50 DEK DENND10 DEUP1 DFFA DLG2 DNAH11 DNAH14 DNAJB14 DNAJC1 DNAJC15 DNAJC2 DNAJC21 DNAJC4 DNAJC7 DNM1L DOK5 DPP8 DPPA3 DSG3 DST DSTN DTWD1 DZIP1 EBAG9 EDNRB EEA1 EEF1A1 EEF1B2 EFCAB6 EGFL6 EGLN1 EGLN2 EID1 EID3 EIF1AX EIF2A EIF3H EIF3L EIF4B EIF5A2 ELMO1 ELMOD1 ELOVL6 EMB EMC4 ENDOG EPRS1 ERBIN ERCC5 ERGIC2 ESCO1 ETAA1 ETFRF1 ETV2 EXOC5 FAAP24 FAIM FAM120AOS FAM133B FAM151B FAM161A FAM184A FAM204A FAM227B FAM228B FAM91A1 FAM9A FANCL FAS FBLN7 FEM1B FKBP11 FKBP2 FLT3 FMO4 FOXI3 FOXN2 FRG2C GABPB2 GALNT1 GALNTL5 GAPDH GARIN1B GAS2 GATAD1 GCC2 GCFC2 GDE1 GDF11 GINM1 GLIPR1L2 GLMN GLTPD2 GNAQ GNG10 GNG12 GNGT1 GNMT GNPTAB GOLGA4 GOLGA7 GORAB GPR155 GPR173 GPRIN3 GPX8 GRIA4 GRM8 GSC2 GTF2F2 GTF2H1 GTF2H2C GTF3A GUCA1A H2AC14 H3-3A H3C6 H4C3 HAUS6 HCFC2 HCN2 HCRT HDGFL3 HDHD2 HECTD2 HINT3 HLA-F HMGA2 HMGB1 HMSD HRH2 HS2ST1 HSD17B12 HTR7 ICE1 ICE2 IFIH1 IFIT3 IFT57 IKBKG IL23A IMMP1L INO80D INTS12 INTS13 IPO5 IPO7 IQCH IQUB ITGB3BP ITLN2 JAKMIP2 JAZF1 KANTR KCNIP2 KCNK12 KCNK15 KCNK6 KCTD20 KCTD6 KDELR3 KHDRBS2 KIAA1143 KIAA1191 KIF15 KIF18A KIF23 KIF2A KIF5B KIF6 KLF1 KLHL5 KPNA3 KRR1 KTN1 L1TD1 LBX2 LCLAT1 LDB2 LGALSL LGR5 LIAS LPAR2 LPGAT1 LRRC58 LRRC63 LRRCC1 LRRFIP2 LSM1 LSM14A LTC4S LYRM2 LYRM7 LZIC MAGEB6 MAK MAK16 MAN1A2 MAP3K13 MAP3K2 MAP3K20 MAP9 MAPDA MATR3 MCTP1 MED21 MEGF9 MEI4 MET METTL15 MFF MFSD6 MGAT4C MIER3 MIMS2 MINDY2 MIS12 MLX MMS22L MND1 MNS1 MOCOS MORN4 MPHOSPH9 MRI1 MRPL19 MRPL45 MRPS22 MT-ATP6 MT-ATP8 MT-CO1 MT-CO2 MT-CO3 MT-CYB MT-ND1 MT-ND2 MT-ND3 MT-ND4 MT-ND4L MT-ND5 MT-ND6 MTFP1 MTFR1 MTIF2 MTIF3 MTRFR MXI1 MYOF MZT1 NAA35 NAALAD2 NAALADL2 NAP1L1 NBN NDUFA5 NDUFAF2 NEK1 NEK10 NEMF NFATC3 NHEJ1 NHP2 NIPAL2 NIPSNAP1 NKAIN3 NKAP NKAPD1 NKTR NLGN3 NOL8 NOP2 NPM1 NSA2 NSRP1 NUDT19 NUP58 NWD2 ODF2L OFD1 OGFRL1 OLA1 ONECUT1 ONECUT2 OR8A1 OST4 PABPC1 PAGE4 PALLD PALMD PASD1 PAWR PAX9 PCBP1 PCDHB11 PCDHGA5 PCLAF PCM1 PCNP PCYOX1 PDCD5 PDGFRL PDHX PDK4 PDZD8 PELI2 PEX5L PFDN4 PHACTR2 PHAX PHF3 PHYHD1 PIBF1 PIGB PKD2L2 PLA2G12A PLA2G6 PLA2G7 PLCB1 PLD4 PLEK2 PLPPR4 PMEL POGLUT3 POLR3G POU6F2 PPP2R3C PPP2R5C PRAMEF2 PRIM1 PRKG1 PRLR PRPF38A PRR11 PRRG1 PRTN3 PRXL2A PTGER2 PTGER3 PTMA PTN PTPN6 PYGM R3HDM1 RAB3B RAC2 RAD50 RALGPS1 RANBP2 RAPH1 RB1CC1 RBIS RBM3 RBM41 RBMS1 RBMS3 RBMX2 RDX RELL2 RESF1 REV3L RFC1 RFK RFPL2 RGS17 RGS7BP RHOQ RINL RMND1 RMP64 RNASEH2B RNF141 RNF170 RNF180 ROCK1 ROPN1L RPAP2 RPE RPF2 RPL10A RPL12 RPL13A RPL14 RPL17 RPL19 RPL29 RPL32 RPL34 RPL39 RPL4 RPL5 RPL6 RPL7 RPL7A RPS10-NUDT3 RPS15A RPS17 RPS23 RPS24 RPS25 RPS3A RPS5 RPS6 RPS8 RSL1D1 RSL24D1 RTN3 RUBCNL RWDD1 RWDD3 RWDD4 RYK S100A6 SALL3 SBK1 SCG3 SCLT1 SCNN1A SCNN1D SDAD1 SEC62 SECISBP2 SEMA3E SEPTIN10 SERHL2 SERP1 SESTD1 SGO2 SGSM1 SGTB SH3BGRL SH3BGRL2 SH3GL2 SHC4 SIAE SIMC1 SIX3 SKAP1 SKAP2 SKIC3 SKP2 SLAIN2 SLC17A5 SLC22A31 SLC25A18 SLC25A27 SLC30A5 SLC35A3 SLC35G1 SLC38A1 SLC7A11 SLC9B2 SLCO1B1 SLCO4C1 SLF1 SLF2 SMAP1 SMC4 SMC6 SMCR8 SMIM10 SMIM10L2B SMIM15 SMIM30 SNAP25 SNAP29 SNAPC3 SNTG2 SNX10 SNX13 SNX24 SOS1 SPART SPAST SPATS2 SPCS3 SPEF1 SPHK2 SPOCK3 SPRTN SREK1IP1 SRGAP2C SRP72 SRSF8 SSB SSU72L2 SSX3 ST8SIA1 STAG2 STAT4 STOX1 STS STXBP5L SUCO SULF1 SUN3 SUPT3H SYAP1 SYCP2 SYNJ2BP SYT1 SYTL2 TAF11L11 TAF11L12 TAF1B TAF1D TAF5 TAFA2 TANK TAPBP TAS2R14 TAX1BP1 TBCA TBXT TCAF1 TCAIM TCEA1 TCEAL7 TCTN1 TET1 TEX15 TEX9 TFIP11 TGFA TGOLN2 THEM4 THUMPD1 TIGAR TIMM9 TIPE3 TLCD2 TLCD4 TMED5 TMEM106B TMEM123 TMEM126B TMEM140 TMEM167A TMEM184C TMEM192 TMEM200C TMEM255A TMEM97 TPR TPRX1 TPST2 TPT1 TPTE TPTEP2-CSNK1E TRABD2A TRDN TRHDE TRIM4 TRIM46 TRIM51 TRIM52 TRIM71 TRIML2 TRIP11 TRIQK TTC3 TTLL6 TTPA TUBB3 TUT4 TVP23B TWF1 TXNL4B TYW3 UACA UBE2D1 UBE2R2 UBXN2A UFM1 ULBP1 ULBP3 UNC13D UPF3A UQCRB USF3 USO1 USP12 USP16 USP37 USP44 USP6 USP8 UTP23 UTRN VAMP4 VASH2 VEPH1 VKORC1L1 VPS13A VPS26C VPS37A VSTM4 VWA8 WDR72 WNK4 XAGE5 XCL1 XIAP XPNPEP3 XRCC2 XTBD1 YBX3 YES1 YIPF4 YIPF5 ZC3H15 ZC3H6 ZC3H8 ZCCHC7 ZCRB1 ZDHHC21 ZFAND1 ZFAND4 ZFR ZFYVE9 ZMAT4 ZNF100 ZNF124 ZNF138 ZNF140 ZNF181 ZNF208 ZNF260 ZNF267 ZNF277 ZNF33A ZNF33B ZNF37A ZNF382 ZNF385D ZNF415 ZNF426 ZNF431 ZNF479 ZNF480 ZNF488 ZNF510 ZNF540 ZNF569 ZNF57 ZNF570 ZNF605 ZNF614 ZNF615 ZNF638 ZNF66 ZNF660 ZNF674 ZNF675 ZNF695 ZNF716 ZNF723 ZNF74 ZNF761 ZNF829 ZNF83 ZNF841 ZNF860 ZNF883 ZNF91 ZNF93 ZSCAN4 ZZZ3
Column: elife-96850-fig2-figsupp1-data1.xlsx-2S1A-Unnamed_7

Genes (862): AASS ABCB10 ABHD12B ABHD16A ABHD5 ABI2 ABRAXAS1 ACTN3 ACVR1C ADAMTS19 ADAT3 AFG1L AGO3 AGTPBP1 AIMP2 AJM1 AKAP5 AKAP9 ALCAM AMMECR1 AMN1 ANAPC16 ANGPTL6 ANKIB1 ANKRD12 ANKRD26 ANKRD36B ANKRD36C ANO2 ANTXR1 AP1AR AP4S1 API5 APPL1 AR ARFGEF1 ARHGAP21 ARHGAP5 ARHGEF37 ARL6IP5 ARMC1 ARMC2 ASAP1 ASH1L ASPM ATG10 ATG12 ATG9A ATOH1 ATP6V1E2 ATRX AZI2 B4GALT6 BANK1 BCAT1 BCCIP BCL2 BDP1 BEND6 BLOC1S2 BLOC1S6 BLTP3B BMF BMP2K BOD1L1 BOLA3 BRAP BRCC3 BRD7 BRF2 BRINP1 BRWD3 BTF3 BTF3L4 BUD31 BZW1 C10orf143 C11orf98 C16orf86 C17orf58 C19orf44 C1orf74 C2orf15 C2orf92 C4orf36 C5 C5orf24 C8orf88 C9orf85 CAB39L CABP4 CACNB4 CACNG8 CADM2 CALCRL CAMK1 CASP8AP2 CAV2 CCAR1 CCDC122 CCDC138 CCDC14 CCDC150 CCDC160 CCDC18 CCDC181 CCDC186 CCDC25 CCDC34 CCDC43 CCDC59 CCDC68 CCDC88A CCDC90B CCDC91 CCL2 CCND1 CCNG1 CCNI CD164L2 CD247 CD55 CDC42BPA CDH7 CDK6 CDNF CEBPZOS CENPE CENPH CENPN CENPQ CENPU CEP290 CEP57 CEP63 CEP68 CEP70 CEP76 CEP78 CEP83 CEP95 CFAP210 CFAP298-TCP10L CFAP36 CFAP97 CHCHD3 CHD1L CHML CHMP1B CILK1 CKAP2 CLBA1 CLDN10 CLIC2 CLTRN CMBL CMTM6 CNIH1 CNPY1 CNTLN CNTRL COA8 COBLL1 COMMD8 COPS2 COPS4 COQ8A CPED1 CPHXL2 CRACDL CRBN CREG1 CRYGS CSDE1 CSNK1A1 CSNK1G3 CSPP1 CUL4B CUL5 CWC27 CXCL14 CXXC4 CYB5R4 CYP26A1 CYP27C1 CYP39A1 CYP46A1 DBF4 DBT DCP2 DCUN1D1 DDIAS DDX21 DDX50 DEK DENND10 DEUP1 DFFA DLG2 DNAH11 DNAH14 DNAJB14 DNAJC1 DNAJC15 DNAJC2 DNAJC21 DNAJC4 DNAJC7 DNM1L DOK5 DPP8 DPPA3 DSG3 DST DSTN DTWD1 DZIP1 EBAG9 EDNRB EEA1 EEF1A1 EEF1B2 EFCAB6 EGFL6 EGLN1 EGLN2 EID1 EID3 EIF1AX EIF2A EIF3H EIF3L EIF4B EIF5A2 ELMO1 ELMOD1 ELOVL6 EMB EMC4 ENDOG EPRS1 ERBIN ERCC5 ERGIC2 ESCO1 ETAA1 ETFRF1 ETV2 EXOC5 FAAP24 FAIM FAM120AOS FAM133B FAM151B FAM161A FAM184A FAM204A FAM227B FAM228B FAM91A1 FAM9A FANCL FAS FBLN7 FEM1B FKBP11 FKBP2 FLT3 FMO4 FOXI3 FOXN2 FRG2C GABPB2 GALNT1 GALNTL5 GAPDH GARIN1B GAS2 GATAD1 GCC2 GCFC2 GDE1 GDF11 GINM1 GLIPR1L2 GLMN GLTPD2 GNAQ GNG10 GNG12 GNGT1 GNMT GNPTAB GOLGA4 GOLGA7 GORAB GPR155 GPR173 GPRIN3 GPX8 GRIA4 GRM8 GSC2 GTF2F2 GTF2H1 GTF2H2C GTF3A GUCA1A H2AC14 H3-3A H3C6 H4C3 HAUS6 HCFC2 HCN2 HCRT HDGFL3 HDHD2 HECTD2 HINT3 HLA-F HMGA2 HMGB1 HMSD HRH2 HS2ST1 HSD17B12 HTR7 ICE1 ICE2 IFIH1 IFIT3 IFT57 IKBKG IL23A IMMP1L INO80D INTS12 INTS13 IPO5 IPO7 IQCH IQUB ITGB3BP ITLN2 JAKMIP2 JAZF1 KANTR KCNIP2 KCNK12 KCNK15 KCNK6 KCTD20 KCTD6 KDELR3 KHDRBS2 KIAA1143 KIAA1191 KIF15 KIF18A KIF23 KIF2A KIF5B KIF6 KLF1 KLHL5 KPNA3 KRR1 KTN1 L1TD1 LBX2 LCLAT1 LDB2 LGALSL LGR5 LIAS LOC122539214 LPAR2 LPGAT1 LRRC58 LRRC63 LRRCC1 LRRFIP2 LSM1 LSM14A LTC4S LYRM2 LYRM7 LZIC MAGEB6 MAK MAK16 MAN1A2 MAP3K13 MAP3K2 MAP3K20 MAP9 MAPDA MATR3 MCTP1 MED21 MEGF9 MEI4 MET METTL15 MFF MFSD6 MGAT4C MIER3 MIMS2 MINDY2 MIS12 MLX MMS22L MND1 MNS1 MOCOS MORN4 MPHOSPH9 MRI1 MRPL19 MRPL45 MRPS22 MT-ATP6 MT-ATP8 MT-CO1 MT-CO2 MT-CO3 MT-CYB MT-ND1 MT-ND2 MT-ND3 MT-ND4 MT-ND4L MT-ND5 MT-ND6 MTFP1 MTFR1 MTIF2 MTIF3 MTRFR MXI1 MYOF MZT1 NAA35 NAALAD2 NAALADL2 NAP1L1 NBN NDUFA5 NDUFAF2 NEK1 NEK10 NEMF NFATC3 NHEJ1 NHP2 NIPAL2 NIPSNAP1 NKAIN3 NKAP NKAPD1 NKTR NLGN3 NOL8 NOP2 NPM1 NSA2 NSRP1 NUDT19 NUP58 NWD2 ODF2L OFD1 OGFRL1 OLA1 ONECUT1 ONECUT2 OR8A1 OST4 PABPC1 PAGE4 PALLD PALMD PASD1 PAWR PAX9 PCBP1 PCDHB11 PCDHGA5 PCLAF PCM1 PCNP PCYOX1 PDCD5 PDGFRL PDHX PDK4 PDZD8 PELI2 PEX5L PFDN4 PHACTR2 PHAX PHF3 PHYHD1 PIBF1 PIGB PKD2L2 PLA2G12A PLA2G6 PLA2G7 PLCB1 PLD4 PLEK2 PLPPR4 PMEL POGLUT3 POLR3G POU6F2 PPP2R3C PPP2R5C PRAMEF2 PRIM1 PRKG1 PRLR PRPF38A PRR11 PRRG1 PRTN3 PRXL2A PTGER2 PTGER3 PTMA PTN PTPN6 PYGM R3HDM1 RAB3B RAC2 RAD50 RALGPS1 RANBP2 RAPH1 RB1CC1 RBIS RBM3 RBM41 RBMS1 RBMS3 RBMX2 RDX RELL2 RESF1 REV3L RFC1 RFK RFPL2 RGS17 RGS7BP RHOQ RINL RMND1 RMP64 RNASEH2B RNF141 RNF170 RNF180 ROCK1 ROPN1L RPAP2 RPE RPF2 RPL10A RPL12 RPL13A RPL14 RPL17 RPL19 RPL29 RPL32 RPL34 RPL39 RPL4 RPL5 RPL6 RPL7 RPL7A RPS10-NUDT3 RPS15A RPS17 RPS23 RPS24 RPS25 RPS3A RPS5 RPS6 RPS8 RSL1D1 RSL24D1 RTN3 RUBCNL RWDD1 RWDD3 RWDD4 RYK S100A6 SALL3 SBK1 SCG3 SCLT1 SCNN1A SCNN1D SDAD1 SEC62 SECISBP2 SEMA3E SEPTIN10 SERHL2 SERP1 SESTD1 SGO2 SGSM1 SGTB SH3BGRL SH3BGRL2 SH3GL2 SHC4 SIAE SIMC1 SIX3 SKAP1 SKAP2 SKIC3 SKP2 SLAIN2 SLC17A5 SLC22A31 SLC25A18 SLC25A27 SLC30A5 SLC35A3 SLC35G1 SLC38A1 SLC7A11 SLC9B2 SLCO1B1 SLCO4C1 SLF1 SLF2 SMAP1 SMC4 SMC6 SMCR8 SMIM10 SMIM10L2B SMIM15 SMIM30 SNAP25 SNAP29 SNAPC3 SNTG2 SNX10 SNX13 SNX24 SOS1 SPART SPAST SPATS2 SPCS3 SPEF1 SPHK2 SPOCK3 SPRTN SREK1IP1 SRGAP2C SRP72 SRSF8 SSB SSU72L2 SSX3 ST8SIA1 STAG2 STAT4 STOX1 STS STXBP5L SUCO SULF1 SUN3 SUPT3H SYAP1 SYCP2 SYNJ2BP SYT1 SYTL2 TAF11L11 TAF11L12 TAF1B TAF1D TAF5 TAFA2 TANK TAPBP TAS2R14 TAX1BP1 TBCA TBXT TCAF1 TCAIM TCEA1 TCEAL7 TCTN1 TET1 TEX15 TEX9 TFIP11 TGFA TGOLN2 THEM4 THUMPD1 TIGAR TIMM9 TIPE3 TLCD2 TLCD4 TMED5 TMEM106B TMEM123 TMEM126B TMEM140 TMEM167A TMEM184C TMEM192 TMEM200C TMEM255A TMEM97 TPR TPRX1 TPST2 TPT1 TPTE TPTEP2-CSNK1E TRABD2A TRDN TRHDE TRIM4 TRIM46 TRIM51 TRIM52 TRIM71 TRIML2 TRIP11 TRIQK TTC3 TTLL6 TTPA TUBB3 TUT4 TVP23B TWF1 TXNL4B TYW3 UACA UBE2D1 UBE2R2 UBXN2A UFM1 ULBP1 ULBP3 UNC13D UPF3A UQCRB USF3 USO1 USP12 USP16 USP37 USP44 USP6 USP8 UTP23 UTRN VAMP4 VASH2 VEPH1 VKORC1L1 VPS13A VPS26C VPS37A VSTM4 VWA8 WDR72 WNK4 XAGE5 XCL1 XIAP XPNPEP3 XRCC2 XTBD1 YBX3 YES1 YIPF4 YIPF5 ZC3H15 ZC3H6 ZC3H8 ZCCHC7 ZCRB1 ZDHHC21 ZFAND1 ZFAND4 ZFR ZFYVE9 ZMAT4 ZNF100 ZNF124 ZNF138 ZNF140 ZNF181 ZNF208 ZNF260 ZNF267 ZNF277 ZNF33A ZNF33B ZNF37A ZNF382 ZNF385D ZNF415 ZNF426 ZNF431 ZNF479 ZNF480 ZNF488 ZNF510 ZNF540 ZNF569 ZNF57 ZNF570 ZNF605 ZNF614 ZNF615 ZNF638 ZNF66 ZNF660 ZNF674 ZNF675 ZNF695 ZNF716 ZNF723 ZNF74 ZNF761 ZNF829 ZNF83 ZNF841 ZNF860 ZNF883 ZNF91 ZNF93 ZSCAN4 ZZZ3
Column: elife-96850-fig2-figsupp1-data1.xlsx-2S1A-Unnamed_8

Genes (503): AASS ABCA1 ABLIM1 ABTB3 ACADSB ACADVL ACER3 ADAM12 ADPRM ADRA2C AEN AGO1 AKAP12 ALDH18A1 ALDH1A2 ALDH3A2 ALKBH5 ALPG ALPP ANGPTL2 ANKFY1 ANXA3 APOE ARHGAP31 ARL3 ARL4C ARPIN ARTN ASPM ATAD3B ATE1 ATF5 ATN1 ATP10A ATP1B2 ATP5PF ATRNL1 AVPI1 B2M BACE2 BANK1 BCAN BCCIP BEX1 BMERB1 BMP2 BNIP3 BTAF1 BUB3 C10orf88 C13orf42 C14orf39 C1QTNF9B C2CD4C C5orf63 CA4 CACUL1 CARD16 CASP7 CCDC125 CCDC152 CCDC186 CCN2 CCNA1 CCND1 CCND2 CD164L2 CD70 CD81 CDH2 CDX2 CFAP95 CFLAR CHRNB1 CKMT1A CKMT1B CLDN10 CLDN11 CLDN3 CLDN6 CLU CNOT12 CNOT6 COL4A1 COL5A1 COL9A2 COPS3 COX15 COX5A CPE CPED1 CPHXL CPHXL2 CPS1 CPT1A CRIPTO CRK CRYGD CTBP2 CTCFL CTSF CUX1 CYB5R2 DDX19B DECR1 DHCR24 DHRS2 DHX33 DLG4 DNAAF5 DNASE2 DOK6 DPPA3 DPYSL4 DRD4 DTX3L DUSP6 DYNC2H1 ECHS1 ECM2 EEF1AKMT2 EFNB3 EFR3B EIF3A EIF5A ELAC2 ELAVL3 ELAVL4 EMILIN2 ENTPD2 EPCAM EPN2 EPS8L2 ERLIN1 ESX1 FAM153A FAM178B FAM204A FAM53B FAM90A1 FAR2 FERMT1 FEV FGFBP3 FKBP9 FLRT2 FNDC5 FOXA2 FOXE1 FSTL4 FXR2 GABRB3 GALC GASK1B GDA GEMIN4 GFRA3 GJA1 GLDC GLOD4 GLRX3 GOLGB1 GPAM GPD2 GPM6A GPR12 GPRC5C GRK5 GTSF1 GUF1 GYPE H1-1 H2AZ2 H2BC1 H3Y1 H3Y2 HASPIN HAUS7 HBA2 HCLS1 HHIP HLA-A HLA-B HMGA2 HMX3 HOOK1 HOXD11 HS3ST3A1 HSPA12A HSPA2 IAH1 IFI16 IFT74 IGDCC3 IGSF21 IKZF5 ILRUN INA IRX1 IRX4 ITPR2 KCNAB3 KCNH5 KHDC1L KIAA0753 KIF20B KIF21A KISS1R KLF17 KLHDC9 KRT19 KRT8 KRTCAP3 L1TD1 LAMB1 LCLAT1 LEFTY2 LEUTX LGALS3BP LHX9 LIMCH1 LIN28A LITAF LOC124906010 LPAR2 LPAR3 LRRC61 LRRC8B LRRN3 LUZP2 MAEL MAL2 MAP1LC3A MAP2K4 MAP7D2 MAPT MBD3L2 MBD3L2B MBD3L5 MCCC2 MCMBP MCUB ME1 MED31 METAP1 MFNG MGMT MGST2 MIPOL1 MKI67 MLLT6 MMP14 MORN4 MPRIP MRM3 MSN MT1A MT1E MT2A MYBPC1 MYD88 MYH10 MYH11 MYOD1 MYOM1 NAA11 NCAM1 NCBP3 NCOR1 NDEL1 NDN NEDD9 NEURL1 NFYB NHLH2 NHLRC2 NKX2-3 NLRC5 NOLC1 NPFFR2 NPM3 NPTN NSMCE4A NTRK3 NUP88 NXN OCIAD2 OLFML3 OLIG2 OR10K2 ORAI2 PAFAH1B1 PALM3 PARP14 PARVB PAX5 PCDH11X PCDH18 PCSK9 PDCD11 PDE1C PDIA6 PDLIM3 PER3 PFAS PGCKA1 PGK1 PIGL PINLYP PLAAT1 PLAAT4 PLEKHA1 PLEKHG1 PLIN2 PLIN5 PLPP4 PODXL POLR2A POLR2L POSTN POTEE POTEH PPP2R2D PRAC1 PRAF2 PRAMEF1 PRAMEF12 PRAMEF14 PRAMEF15 PRAMEF5 PRAMEF6 PRAMEF9 PRDM13 PRKCB PRPF8 PRR20G PRRC2C PSD PSG2 PSTK PTCHD1 PTGER3 PTGFR PTGR1 PTP4A3 PXMP4 RAB11FIP2 RAB15 RABEP1 RARRES2 RBBP6 RBM20 RBP1 RBP7 RCAN1 RCCD1 RFPL1 RFPL2 RGS10 RGS16 RNF135 RNFT2 RPA1 RPL26 RPP25 RYR2 SALL4 SAT2 SC5D SCD SCX SDC2 SEMA3C SEMA3E SEMA6A SERGEF SERPINF1 SERPINH1 SEZ6L2 SFRP2 SFXN4 SGCD SH3GL3 SH3PXD2A SHISA2 SHMT1 SHOC2 SIX6 SLC12A3 SLC2A1 SLC2A3 SLC34A2 SLC38A5 SLC43A1 SLC43A2 SLC68A1 SLC6A11 SLFN11 SLIT1 SLITRK4 SLK SMC3 SMIM10L2A SMIM15 SMPDL3B SNRPN SOHLH2 SORL1 SOX11 SOX13 SOX17 SOX4 SPAG16 SPAG7 SPARC SPATA18 SPECC1 SPHK1 SPIN4 SPOCK1 SPOCK2 SRPK3 SSRP1 ST8SIA5 STC1 STK11IP STK31 STK32C STRA6 SYT6 TAF7L TAOK3 TBX5 TCEA3 TCF7L2 TFAM TFAP2C THSD4 TIAL1 TIMP1 TLCD3A TLE4 TLX2 TM9SF3 TMC1 TMEM107 TMEM11 TMEM168 TMEM256 TMSB15A TNFRSF10A TNFRSF18 TOX2 TP53 TPRX1 TRAPPC3L TRIM38 TRIM4 TRIM43 TRIM43B TRIM48 TRIM49B TRIM51 TRIM59 TRIM9 TRPS1 TRUB1 TSPYL5 TSR1 TTC19 TUBB2A TUBB2B TUBG2 TUBGCP2 UBE2C UBE2Q2 UGT8 ULK3 UNCX UROS USP22 USP44 VAMP2 VAT1 VCAN VCX3A VGF VIT VSIG10 XPOT YIPF6 YWHAE ZCRB1 ZER1 ZIC3 ZMIZ1 ZNF280D ZNF286A ZNF511 ZNF532 ZNF785 ZSCAN4 ZSCAN5B
Column: elife-96850-fig3-data1.xlsx-3B-Unnamed_2

Genes (506): AASS ABCA1 ABLIM1 ABTB3 ACADSB ACADVL ACER3 ADAM12 ADPRM ADRA2C AEN AGO1 AKAP12 ALDH18A1 ALDH1A2 ALDH3A2 ALKBH5 ALPG ALPP ANGPTL2 ANKFY1 ANXA3 APOE ARHGAP31 ARL3 ARL4C ARPIN ARTN ASPM ATAD3B ATE1 ATF5 ATN1 ATP10A ATP1B2 ATP5PF ATRNL1 AVPI1 B2M BACE2 BANK1 BCAN BCCIP BEX1 BMERB1 BMP2 BNIP3 BTAF1 BUB3 C10orf88 C13orf42 C14orf39 C1QTNF9B C2CD4C C5orf63 CA4 CACUL1 CARD16 CASP7 CCDC125 CCDC152 CCDC186 CCN2 CCNA1 CCND1 CCND2 CD164L2 CD70 CD81 CDH2 CDX2 CFAP95 CFLAR CHRNB1 CKMT1A CKMT1B CLDN10 CLDN11 CLDN3 CLDN6 CLU CNOT12 CNOT6 COL4A1 COL5A1 COL9A2 COPS3 COX15 COX5A CPE CPED1 CPHXL CPHXL2 CPS1 CPT1A CRIPTO CRK CRYGD CTBP2 CTCFL CTSF CUX1 CYB5R2 DDX19B DECR1 DHCR24 DHRS2 DHX33 DLG4 DNAAF5 DNASE2 DOK6 DPPA3 DPYSL4 DRD4 DTX3L DUSP6 DYNC2H1 ECHS1 ECM2 EEF1AKMT2 EFNB3 EFR3B EIF3A EIF5A ELAC2 ELAVL3 ELAVL4 EMILIN2 ENTPD2 EPCAM EPN2 EPS8L2 ERLIN1 ESX1 FAM153A FAM178B FAM204A FAM53B FAM90A1 FAR2 FERMT1 FEV FGFBP3 FKBP9 FLRT2 FNDC5 FOXA2 FOXE1 FSTL4 FXR2 GABRB3 GALC GASK1B GDA GEMIN4 GFRA3 GJA1 GLDC GLOD4 GLRX3 GOLGB1 GPAM GPD2 GPM6A GPR12 GPRC5C GRK5 GTSF1 GUF1 GYPE H1-1 H2AZ2 H2BC1 H3Y1 H3Y2 HASPIN HAUS7 HBA2 HCLS1 HHIP HLA-A HLA-B HMGA2 HMX3 HOOK1 HOXD11 HS3ST3A1 HSPA12A HSPA2 IAH1 IFI16 IFT74 IGDCC3 IGSF21 IKZF5 ILRUN INA IRX1 IRX4 ITPR2 KCNAB3 KCNH5 KHDC1L KIAA0753 KIF20B KIF21A KISS1R KLF17 KLHDC9 KRT19 KRT8 KRTCAP3 L1TD1 LAMB1 LCLAT1 LEFTY2 LEUTX LGALS3BP LHX9 LIMCH1 LIN28A LITAF LPAR2 LPAR3 LRRC61 LRRC8B LRRN3 LUZP2 MAEL MAL2 MAP1LC3A MAP2K4 MAP7D2 MAPT MBD3L2 MBD3L2B MBD3L5 MCCC2 MCMBP MCUB ME1 MED31 METAP1 MFNG MGMT MGST2 MIPOL1 MKI67 MLLT6 MMP14 MORN4 MPRIP MRM3 MSN MT-ATP8 MT-ND1 MT-ND4L MT-ND6 MT1A MT1E MT2A MYBPC1 MYD88 MYH10 MYH11 MYOD1 MYOM1 NAA11 NCAM1 NCBP3 NCOR1 NDEL1 NDN NEDD9 NEURL1 NFYB NHLH2 NHLRC2 NKX2-3 NLRC5 NOLC1 NPFFR2 NPM3 NPTN NSMCE4A NTRK3 NUP88 NXN OCIAD2 OLFML3 OLIG2 OR10K2 ORAI2 PAFAH1B1 PALM3 PARP14 PARVB PAX5 PCDH11X PCDH18 PCSK9 PDCD11 PDE1C PDIA6 PDLIM3 PER3 PFAS PGCKA1 PGK1 PIGL PINLYP PLAAT1 PLAAT4 PLEKHA1 PLEKHG1 PLIN2 PLIN5 PLPP4 PODXL POLR2A POLR2L POSTN POTEE POTEH PPP2R2D PRAC1 PRAF2 PRAMEF1 PRAMEF12 PRAMEF14 PRAMEF15 PRAMEF5 PRAMEF6 PRAMEF9 PRDM13 PRKCB PRPF8 PRR20G PRRC2C PSD PSG2 PSTK PTCHD1 PTGER3 PTGFR PTGR1 PTP4A3 PXMP4 RAB11FIP2 RAB15 RABEP1 RARRES2 RBBP6 RBM20 RBP1 RBP7 RCAN1 RCCD1 RFPL1 RFPL2 RGS10 RGS16 RNF135 RNFT2 RPA1 RPL26 RPP25 RYR2 SALL4 SAT2 SC5D SCD SCX SDC2 SEMA3C SEMA3E SEMA6A SERGEF SERPINF1 SERPINH1 SEZ6L2 SFRP2 SFXN4 SGCD SH3GL3 SH3PXD2A SHISA2 SHMT1 SHOC2 SIX6 SLC12A3 SLC2A1 SLC2A3 SLC34A2 SLC38A5 SLC43A1 SLC43A2 SLC68A1 SLC6A11 SLFN11 SLIT1 SLITRK4 SLK SMC3 SMIM10L2A SMIM15 SMPDL3B SNRPN SOHLH2 SORL1 SOX11 SOX13 SOX17 SOX4 SPAG16 SPAG7 SPARC SPATA18 SPECC1 SPHK1 SPIN4 SPOCK1 SPOCK2 SRPK3 SSRP1 ST8SIA5 STC1 STK11IP STK31 STK32C STRA6 SYT6 TAF7L TAOK3 TBX5 TCEA3 TCF7L2 TFAM TFAP2C THSD4 TIAL1 TIMP1 TLCD3A TLE4 TLX2 TM9SF3 TMC1 TMEM107 TMEM11 TMEM168 TMEM256 TMSB15A TNFRSF10A TNFRSF18 TOX2 TP53 TPRX1 TRAPPC3L TRIM38 TRIM4 TRIM43 TRIM43B TRIM48 TRIM49B TRIM51 TRIM59 TRIM9 TRPS1 TRUB1 TSPYL5 TSR1 TTC19 TUBB2A TUBB2B TUBG2 TUBGCP2 UBE2C UBE2Q2 UGT8 ULK3 UNCX UROS USP22 USP44 VAMP2 VAT1 VCAN VCX3A VGF VIT VSIG10 XPOT YIPF6 YWHAE ZCRB1 ZER1 ZIC3 ZMIZ1 ZNF280D ZNF286A ZNF511 ZNF532 ZNF785 ZSCAN4 ZSCAN5B
Column: elife-96850-fig3-data1.xlsx-3B-Unnamed_8

Paper: PMC11925450 (part 1 of 4)
